Paper: PMC12022115
Gene lists read by software from the paper's tables and supplementary files (Rummagene). Names were converted to human gene symbols, whatever the organism studied; row order is not kept.

Column: 41598_2025_98565_MOESM1_ESM.xlsx-Suppl_table_S3-Table_S3_Top_100_important_features_of_each_omics_obtained_through_gradient_attribution
Genes (96): ACAT2, ACE2, ADAD1, ADAMTSL1, ADRA2A, AZGP1, BCORL1, C16orf95, C1QTNF3, C20orf202, C4B, CBS, CCDC63, CD82, CLCA1, CLDN11, CLEC19A, COL23A1, CPXM1, CRELD1, CST9, ESRRB, FAM170B, FDPS, FICD, FMR1NB, FSBP, FTSJ3, GCAT, GGT7, GHDC, GSDMC, GSTM1, HEPH, HEXIM1, HMHB1, INCENP, KATNIP, KCNAB3, KIAA1217, LCE1C, LCE5A, LIN7A, LOC102724560, LTBP4, LURAP1L, LYPD5, MBOAT4, MICU2, MSMO1, MUCL1, MYOG, NMB, NPIPB8, NRTN, OR2T6, OR52W1, PCDHB3, PCDHGB7, PDHA2, PGM3, PHETA1, PIP5KL1, PLBD2, PLK2, PLRG1, PNMT, PON2, PRKG1, PRRT4, PSPC1, RAB21, RBBP5, RCVRN, RGS20, RHOB, RSU1, SATB2, SCG5, SELENOP, SLC36A1, SLC7A5, SMYD3, SNAI3, SPNS3, SUPT20HL1, TAF9B, TLE2, TPRX1, TPTE2, TTLL2, UBFD1, URAD, VRTN, ZNF404, ZNF441

Column: 41598_2025_98565_MOESM1_ESM.xlsx-Suppl_table_S3-Unnamed_2
Genes (98): ACER2, ACTN1, AGTRAP, ASAP1, ASIC2, ATP2B4, B4GALNT3, C19orf18, C1orf167, CCDC27, CCDC77, CDKN1B, CEP104, CFAP46, CHCHD2, CHMP2A, CIPC, CNTN2, CUBN, CYRIB, DFFB, DRAXIN, DSTYK, DUSP10, EXOC1, FOS, GLI1, GSDMC, HAUS6, INPP5A, IQSEC3, IRF2BPL, KCND3, KCNMB2, KDM5A, KLLN, KNDC1, LENG1, LIPN, LRRC27, LRRC47, LRRC66, MON1B, MZF1, NF1, NINJ2, NRG3, NUPR2, OR51I2, PHKG1, PIEZO2, PKNOX1, PLIN2, POR, PWWP2B, RAD51B, RASL11B, RBBP5, RHOG, RNF225, RPS6, SCFD2, SGCB, SLC23A2, SLC6A12, SLC6A13, SMIM1, SP140, SP140L, SPATA18, STK32C, SUDS3, SUMF2, TMCC2, TMEM120A, TMEM63C, TMEM81, UTF1, VENTX, VPS37B, WNK1, WRAP73, ZBTB45, ZDHHC22, ZIK1, ZNF324B, ZNF419, ZNF444, ZNF497, ZNF549, ZNF587, ZNF671, ZNF713, ZNF814, ZNF837, ZNF862, ZSCAN22, ZSCAN4

Column: 41598_2025_98565_MOESM1_ESM.xlsx-Suppl_table_S3-Unnamed_4
Genes (96): ACTBL2, ADARB1, AFAP1L2, AHNAK2, APPBP2, ARID1A, ARMC3, ATCAY, ATF6B, BAG3, BASP1, CASS4, CCZ1, CDH9, CDYL2, CHN2, CLEC14A, COL17A1, CPNE8, CYLC2, DGKE, DLX4, DPP10, EEF1A1, EFEMP2, EZHIP, FAM199X, FFAR3, FLG, FUBP1, GALNTL5, GATA6, GLS, GMPR, HS3ST6, IDH2, JAK3, KEL, KIAA1191, KIR2DL4, LAMC3, LDHC, LRRC8B, MAG, MAGEA10, MAP1S, METTL25, MGAM, MMUT, MUC17, MX2, MYF5, N4BP3, NIPBL, NLGN4X, NUDT10, OGG1, OR14J1, OR2B3, OR4C12, OR4D5, OR52B2, OR6M1, OR8B4, OR9G4, PCDHGA11, PDGFRA, PKHD1, R3HDML, RAD51AP1, RB1, RBM46, RBM47, REM1, RPSA2, SLC11A1, SLC18A1, SLC25A10, SLC32A1, SLC5A4, SMARCA4, SP140, SPAM1, SPTA1, SRRM4, ST8SIA3, STXBP5L, SYT16, TBC1D2, TFAP2C, TGM2, TRPV5, TTC14, TTN, ZAN, ZNF202
